Source: Rummagene, which extracts columns of genes from supplementary tables. Genes are given as human symbols even where the study used another organism, and not in the table's order.

Genes (57): ANXA2, ATXN2L, COPA, DAP3, DDX54, DDX6, DHX37, DNAJC21, EIF6, EPRS1, EXOSC10, EXOSC2, EXOSC3, EXOSC4, FLNA, G3BP1, G3BP2, H1-3, H1-4, HNRNPC, HRNR, HSPA1L, KIF2A, LIG3, LSM12, MRPS26, MVP, MYH9, PABPC4, POLB, POLR1G, PRPF19, PTCD3, PWP1, RBM34, REPIN1, RPL22, RPL22L1, RPL26L1, RPL9, RPS12, RPS15, RPS17, RPS25, RPS27A, SLC25A6, SPATS2, SRP14, STAU1, SUB1, TMA16, TOP1, TRA2B, TUBB4A, XRCC1, XRCC5, XRCC6
Column: ijbsv21p0874s1.pdf-0-Unnamed_0

Genes (66): ABCF2, ADAR, ARF4, ASPH, C11orf98, C9, CCDC59, CGAS, DDX31, DHX57, DIMT1, DNAJA3, EIF2S3, EIF5B, EXOSC7, EXOSC8, EXOSC9, FBL, FTSJ3, GPATCH4, HNRNPR, LGALS3BP, LUZP1, MAP7D1, MOV10, MRPS11, MRPS14, MRPS18B, MRPS22, MRPS5, MRPS6, MRPS7, NACA, NOP53, PHB1, POLR1E, PPP1CC, PRPF39, PURA, PURB, RBM14, RPL7L1, RPS19BP1, RPS28, RPS29, RRP15, RRP8, RRS1, RUVBL2, SKP1, SRBD1, SRP19, SRPK1, SRSF3, SRSF6, SSBP1, STAU2, STRAP, STT3B, SURF6, TIA1, TRIM25, UBA52, USP10, VTN, WDR5
Column: ijbsv21p0874s1.pdf-1-LLPH

Genes (64): ABLIM3, AHNAK, ANKFY1, ANKRD66, AP2B1, AP2M1, BBX, BOP1, CBLN4, CDC5L, CSDE1, DARS1, DCD, DDX47, DDX56, DUOX2, EIF2AK2, ELAVL1, GAPDH, GTPBP1, HSP90AB1, IRS2, KARS1, KNOP1, LDHB, LRRC59, MEPCE, MGST1, MPHOSPH6, MRPL41, MRPS2, MRPS27, MRPS28, MRPS34, MYH11, MYL6, NIP7, NOL10, NOP58, NSUN2, NT5C1B, PNKP, PRDX1, PRRC2C, RFC2, RIOX1, RMP64, RPL37, RRP7A, S100A6, S100A9, SLC1A5, SPOUT1, SRP68, SRP9, SRPK2, SRSF9, TGFBI, TGM2, TRIP4, TUBA4B, VDAC2, YTHDC2, YWHAQ
Column: ijbsv21p0874s1.pdf-2-SNRPF

Paper: PMC11705651
